Gene lists read by software from the paper's tables and supplementary files (Rummagene). Names were converted to human gene symbols, whatever the organism studied; row order is not kept.

Genes (1974): A2ML1, AACS, AARS2, ABCA13, ABCC1, ABHD17C, ABHD4, ABHD5, ABI1, ABLIM1, ABRACL, ABTB3, ACAP2, ACAT2, ACBD3, ACER1, ACOT11, ACOX1, ACOX3, ACP5, ACTG1, ACTR3, ACTR3C, ADAM15, ADAMTSL4, ADAMTSL5, ADAT3, ADCY7, ADGRF1, ADGRF4, ADGRG6, ADH7, ADIPOR1, ADK, ADM2, ADORA2B, AFDN, AFG2B, AGA, AGFG2, AHCY, AHDC1, AHNAK, AHNAK2, AIF1L, AJUBA, AKR1A1, AKR1B10, AKR1B15, AKR1C1, AKR1C2, ALDH1A3, ALDH3A1, ALDH3A2, ALDH3B2, ALDH9A1, ALOX12, ALOX15B, ALS2CL, AMTN, ANAPC7, ANKEF1, ANKRD18B, ANKRD22, ANKRD31, ANKRD35, ANKRD37, ANKRD62, ANKRD65, ANO9, ANXA1, ANXA11, ANXA2, ANXA3, ANXA9, AOPEP, AP1B1, AP1M2, AP1S3, AP2S1, APLF, APRT, AQP3, ARAP2, AREG, ARF5, ARF6, ARG2, ARHGAP11A, ARHGAP27, ARHGAP32, ARHGAP40, ARHGAP8, ARHGEF16, ARHGEF19, ARHGEF35, ARHGEF4, ARHGEF5, ARK2N, ARL4A, ARL4C, ARL4D, ARLN, ARPC1A, ARPC2, ARPC3, ARPC5L, ARRDC1, ARSI, ARTN, ASCC2, ASF1B, ASIC5, ASPG, ASPM, ATG4D, ATG9B, ATOSB, ATP10B, ATP10D, ATP11B, ATP12A, ATP13A4, ATP1B3, ATP6V0A4, ATP6V1C2, ATP6V1D, ATP8B1, AURKA, AURKB, B3GALT4, B3GNT2, B3GNT3, B3GNT5, B3GNT6, B3GNT8, B4GALT5, BAIAP2, BAIAP2L1, BAK1, BARD1, BARX2, BAZ1A, BBOX1, BCKDHA, BCL10, BCL11A, BCL11B, BCL2L10, BCL3, BDH1, BDKRB1, BDKRB2, BHLHE40, BICD2, BICDL1, BICDL2, BIK, BIRC5, BLNK, BLVRA, BLVRB, BLZF1, BMAL2, BMP7, BNC1, BNIPL, BORA, BPIFB1, BPIFB2, BPIFB6, BRI3BP, BRIP1, BSPRY, BUB1, BUB1B, C10orf95, C11orf91, C12orf56, C15orf62, C19orf33, C1GALT1, C1QBP, C1orf116, C1orf210, C1orf74, C3orf80, C6orf132, C6orf47, C7orf57, CA12, CA13, CALML3, CAMSAP1, CAMSAP3, CANT1, CAPG, CAPN1, CAPN14, CAPN5, CAPNS1, CAPNS2, CAPZA1, CARD14, CARD6, CARHSP1, CARNMT1, CASP10, CASP2, CASP3, CASP4, CASP8, CAST, CASTOR1, CBLC, CBR1, CBR3, CBX2, CCDC12, CCDC137, CCDC138, CCDC190, CCDC6, CCDC85C, CCDC88C, CCL11, CCL17, CCL19, CCL20, CCNA2, CCNB1, CCNB2, CCNC, CCND1, CCNE1, CCNE2, CCNF, CCNG2, CCNYL1, CD109, CD164L2, CD1A, CD1E, CD200R1, CD207, CD2AP, CD44, CD46, CD82, CD9, CDA, CDC20, CDC25A, CDC25C, CDC42BPG, CDC42EP1, CDC42SE1, CDC45, CDC50B, CDC6, CDCA2, CDCA3, CDCA4, CDCA5, CDCA7, CDCA8, CDCP1, CDH1, CDH26, CDH3, CDK1, CDK7, CDKN2A, CDKN2AIP, CDKN2B, CDS1, CDT1, CEACAM1, CEACAM16, CEACAM5, CEACAM6, CEACAM7, CELSR1, CELSR2, CENPA, CENPE, CENPF, CENPH, CENPK, CENPM, CENPN, CENPP, CENPU, CENPW, CEP55, CEP76, CERS3, CERS4, CES2, CFAP20DC, CGB5, CGB7, CGB8, CH25H, CHAC1, CHAC2, CHAF1A, CHEK1, CHEK2, CHIC2, CHMP4C, CHP1, CHRNB4, CIB1, CIDEB, CIMAP2, CITED4, CKAP2, CKAP2L, CKAP4, CKMT1A, CKS1B, CKS2, CLCA2, CLCA4, CLCN3, CLDN17, CLDN24, CLDN4, CLDN7, CLDN8, CLEC18B, CLIC1, CLIC3, CLINT1, CLMB, CLSPN, CLTB, CLUH, CMAS, CMIP, CMKLR2, CMTR2, CNFN, CNGA1, CNKSR1, CNKSR3, CNN2, CNOT1, CNOT11, CNOT12, CNTNAP3, COA3, COASY, COBLL1, COL17A1, COL7A1, COMMD8, COMT, COMTD1, COQ4, CORO2A, COXFA4L2, COXFA4L3, CPA3, CPA4, CPA6, CPNE3, CPPED1, CPTP, CRABP2, CRB3, CRCT1, CRISP3, CRLF3, CRNN, CROT, CRYBB3, CRYBG1, CRYBG2, CSK, CSNK1A1, CSNK1G1, CSRP2, CST11, CST5, CSTA, CSTB, CTLA4, CTNNA1, CTNNBIP1, CTNND1, CTSV, CTTNBP2, CTTNBP2NL, CWH43, CXADR, CXCL1, CXCL10, CXCL17, CXCR2, CYB561, CYP24A1, CYP27C1, CYP2C18, CYP2C19, CYP2F1, CYP2R1, CYP2S1, CYP3A5, CYP4F11, CYP4F12, CYP4F22, CYP4F3, CYP4X1, CYP51A1, CYSRT1, DAAM1, DAPL1, DAPP1, DBI, DBNDD1, DBNL, DCAF12, DCLRE1C, DDB2, DDI2, DDIAS, DDIT4, DDR1, DEF6, DEFB1, DEFB104B, DEFB126, DEFB4A, DEFB4B, DEGS2, DENND1B, DENND2C, DENND2D, DEPDC1, DEPDC1B, DERA, DGKA, DHCR24, DHCR7, DHRS1, DHRS9, DHX32, DIAPH1, DIAPH3, DIO2, DKK4, DLG1, DLGAP5, DLK2, DLL1, DLX4, DMRTA1, DMRTA2, DNAJB1, DNAJC5, DNASE1L3, DOC2B, DOCK9, DOK4, DOLPP1, DOP1B, DPP3, DQX1, DSC2, DSC3, DSG3, DSG4, DSP, DTL, DTX2, DTYMK, DUOX1, DUOX2, DUOXA1, DUOXA2, DUS2, DUSP11, DUSP5, DUSP7, DYNAP, DYNLL1, DYNLT1, E2F2, E2F7, E2F8, EBPL, ECM1, ECT2, EDAR, EDARADD, EDDM13, EDN2, EDN3, EEA1, EEF1B2, EEIG1, EFNA3, EFNA4, EFNA5, EFS, EHD3, EHF, EIF4A1, EIF4A3, EIF4EBP1, EIF5A, EIF5AL1, EIF6, ELF3, ELK3, ELL2, ELL3, ELMO3, ELOVL1, ELOVL6, EME1, EML2, EMP1, EMP2, ENDOU, ENO1, ENSA, ENTPD3, ENTPD7, EPB41L4A, EPGN, EPHA1, EPHA2, EPHB3, EPHX3, EPN3, EPS8L1, EPS8L2, ERBB2, ERBB3, EREG, ERG28, ERLIN1, ERMP1, ERO1A, ERV3-1, ERVMER34-1, ESCO2, ESPL1, ESPN, ESRP1, ESRP2, ETHE1, ETV3, ETV4, EVPL, EVPLL, EXO1, EXOC1, EXPH5, EYA2, EZH2, EZR, F11R, FAABTP, FABP12, FABP5, FAM110A, FAM110C, FAM111B, FAM117B, FAM135A, FAM162A, FAM25A, FAM25G, FAM3B, FAM3D, FANCA, FANCD2, FANCE, FANCI, FAR1, FAT2, FBL, FBXO27, FBXO34, FBXO46, FBXW10B, FBXW9, FCER1A, FCHO2, FDFT1, FDPS, FEN1, FERMT1, FETUB, FGF11, FGFBP1, FGFR3, FHDC1, FHIP1A, FIGNL1, FKBP4, FKBPL, FMO1, FMO2, FOSL1, FOSL2, FOXA1, FOXF2, FOXI2, FOXM1, FOXN1, FOXQ1, FRK, FRMD4B, FRMD6, FRMD8, FRRS1, FSCN1, FUT2, FUT3, FUT5, FUT6, FXYD3, FZD10, FZD6, GABRP, GALE, GALNT1, GALNT12, GALNT14, GALNT3, GALNT5, GALNT7, GALR2, GAN, GAR1, GAREM1, GBP6, GCH1, GCHFR, GCLC, GCNT3, GDPD3, GEN1, GFOD2, GFUS, GGCT, GGH, GGT6, GID8, GINS1, GINS2, GINS3, GINS4, GIPC1, GJB2, GJB3, GJB5, GJB6, GJD3, GLRX3, GLTP, GM2A, GMDS, GNA15, GNAI3, GNB2, GNG12, GNL3, GOLGA6L9, GOLPH3L, GP6, GPD2, GPR157, GPR15LG, GPR25, GPR68, GPR78, GPR87, GPSM2, GPT2, GPX2, GRB7, GREM2, GRHL1, GRHL2, GRHL3, GRIP1, GRN, GRPEL2, GRTP1, GSDMC, GSKIP, GSR, GSS, GSTM1, GSTO2, GSTP1, GTF2IRD1, GTF3C1, GTPBP2, GTSE1, GUCY2D, GYS2, H1-0, H2AC13, H2AC6, H2AX, H2BC11, H2BC12, H2BC13, H2BC26, H2BC4, H3C12, H3C4, HAS3, HASPIN, HBEGF, HCAR2, HCAR3, HDAC1, HDGF, HDHD3, HEBP2, HELLS, HEPHL1, HERC6, HES1, HES2, HIBCH, HILPDA, HJURP, HK1, HLA-DQB2, HM13, HMGA1, HMGCR, HMGCS1, HMMR, HNRNPAB, HOOK1, HOOK2, HOPX, HORMAD1, HOXA1, HOXA2, HOXA3, HOXA4, HOXB1, HOXB2, HOXC4, HPDL, HPGD, HPSE, HR, HRAS, HRNR, HROB, HS3ST1, HS3ST3A1, HS3ST6, HSBP1L1, HSD17B8, HSPA4L, HSPB1, HTR3B, ICOSLG, ID1, IDH1, IER3, IER5, IFFO2, IFNE, IFNLR1, IGF2BP3, IGFL1, IGSF3, IGSF9, IKZF2, IL12A, IL17A, IL17C, IL17F, IL18, IL19, IL1A, IL1RAP, IL1RN, IL20RA, IL20RB, IL22, IL22RA1, IL22RA2, IL23A, IL26, IL36A, IL36B, IL36G, IL36R, IL36RN, IL4R, ILDR1, IMP3, IMPA2, IMPDH2, INAVA, INCENP, INKA1, INO80C, INPP1, IPMK, IPPK, IQANK1, IQGAP3, IRAK2, IRF5, IRF6, IRX3, IRX4, IRX5, ITCH, ITGA2, ITGB4, ITGB6, ITPA, ITPKC, ITPRIP, ITPRIPL2, ITSN2, IVL, JAG1, JAG2, JARID2, JMJD7, JPT1, JPT2, JUP, KATNBL1, KAZN, KCNG1, KCNK6, KCNK7, KCTD1, KCTD11, KCTD15, KCTD5, KDF1, KDM2A, KDM5B, KIAA1217, KIAA1671, KIF11, KIF14, KIF15, KIF18A, KIF18B, KIF20A, KIF20B, KIF23, KIF2C, KIFC1, KLC3, KLF3, KLF5, KLHDC7A, KLHL17, KLK10, KLK11, KLK12, KLK13, KLK6, KLK7, KLK8, KLK9, KLRG2, KMT5A, KNL1, KNTC1, KPNA2, KPNA7, KRAS, KREMEN1, KREMEN2, KRT13, KRT14, KRT15, KRT16, KRT17, KRT19, KRT24, KRT3, KRT32, KRT36, KRT4, KRT5, KRT6A, KRT6B, KRT6C, KRT76, KRT78, KRT80, KRT9, KRTAP3-2, KRTCAP3, KYNU, L2HGDH, LAD1, LAMB3, LARGE2, LCE3A, LCE3C, LCE3D, LCE3E, LCN1, LCN2, LDAF1, LDLR, LEO1, LETM1, LGALS3, LGALS7, LGALS7B, LGALS9B, LGALS9C, LHX8, LIMK2, LIN54, LIPH, LIPI, LLGL2, LMAN2, LMNB1, LMNB2, LMO7, LNX1, LNX2, LPAR3, LPAR5, LPAR6, LPCAT4, LPIN3, LRATD1, LRATD2, LRBA, LRG1, LRP10, LRP11, LRRC1, LRRC8A, LRRC8E, LSR, LTA4H, LTB4R, LTB4R2, LTBR, LY6D, LY6K, LYNX1, LYPD2, LYPD3, LYPD5, LYPLA1, LYPLA2, MAB21L3, MAB21L4, MACC1, MACROH2A1, MACROH2A2, MAD2L1, MAFB, MAGI3, MAL, MAL2, MALL, MALT1, MAML3, MANSC1, MAP3K1, MAP3K6, MAP3K9, MAPK13, MAPK6, MAPK7, MARCHF5, MARCHF7, MARK2, MARS2, MARVELD2, MARVELD3, MAST4, MBD2, MBOAT2, MC5R, MCM10, MCM2, MCM4, MCM5, MDFI, ME1, MEAK7, MECOM, MED18, MED31, MELK, METAP1, METRNL, METTL8, MFSD1, MFSD6, MGLL, MGST2, MIA2, MICALL1, MIDN, MINDY1, MINK1, MIOS, MIS18A, MKI67, MKNK2, MKRN2OS, MKRN3, MLKL, MND1, MOCOS, MOXD1, MPHOSPH6, MPP7, MPST, MPZL2, MPZL3, MREG, MRGPRX3, MRGPRX4, MROH6, MRPL12, MRPS10, MS4A2, MSGN1, MSMO1, MST1R, MT1H, MTA2, MTAP, MTF1, MTFP1, MTFR2, MTPN, MTSS1, MUC1, MUC15, MUC20, MUC21, MUC22, MUC4, MUC5B, MUCL3, MVB12A, MVD, MVK, MXD1, MXD3, MYB, MYBL2, MYCBP, MYCL, MYD88, MYEOV, MYH14, MYL12B, MYO1H, MYO5B, MYO6, MYOF, N4BP1, N4BP3, NAA20, NAA50, NADSYN1, NAGK, NAMPT, NAPRT, NBEAL2, NCAPD2, NCAPG, NCAPG2, NCAPH, NCCRP1, NCK1, NCK2, NCKAP5, NDC1, NDC80, NDFIP2, NDRG1, NDST1, NECTIN1, NECTIN2, NECTIN4, NEIL3, NEK2, NELFA, NET1, NEUROG1, NFE2L2, NHERF1, NHLH2, NHP2, NHSL1, NHSL3, NIBAN2, NIP7, NIPAL1, NIPAL2, NIPAL4, NKD2, NKIRAS2, NKX1-2, NKX2-8, NKX6-1, NLRP2, NLRX1, NMRK1, NMU, NOD2, NOP16, NOTCH3, NPAS2, NPEPPS, NPM3, NPPC, NQO1, NR2F6, NRARP, NRTN, NT5C2, NT5DC2, NTF4, NTN1, NUAK2, NUCB2, NUDT15, NUDT19, NUDT8, NUF2, NUP37, NUP50, NUSAP1, OAS1, OAS3, OCLN, OGFRL1, OIP5, OLIG3, OMP, OR13A1, OR2A7, OR6C2, ORC1, ORC6, ORMDL2, OSBPL10, OSBPL2, OSBPL3, OSTF1, OTOP1, OTOP2, OTOP3, OTUB2, OVOL1, OVOL2, OXGR1, OXSR1, P2RX2, P2RY1, P2RY2, P4HB, PA2G4, PABPC1, PADI1, PADI3, PAFAH1B3, PAK1IP1, PAK4, PAOX, PAQR5, PAQR7, PARD3, PARD6B, PARD6G, PARP4, PARPBP, PATJ, PAX1, PAX9, PBK, PCDH1, PCLAF, PCNA, PCSK9, PDCD10, PDCD4, PDCD6, PDE6A, PDF, PDLIM2, PDSS1, PDZK1IP1, PEDS1, PELI1, PERM1, PERP, PEX3, PGAM1, PGAM5, PGAP2, PGBD2, PGD, PGGT1B, PGLS, PGLYRP3, PGLYRP4, PGM2, PHACTR2, PHACTR4, PHLDA1, PHLDA2, PHLDB3, PI3, PIAS3, PIF1, PIGN, PIK3C2G, PIK3R2, PIM1, PIMREG, PIP5KL1, PITPNM3, PITX1, PKMYT1, PKN2, PKP1, PKP3, PLA2G2C, PLA2G3, PLA2G4A, PLA2G4B, PLA2G4E, PLAC8, PLAGL2, PLBD1, PLCB3, PLCD1, PLCH2, PLD1, PLD2, PLEK2, PLEKHA7, PLEKHG6, PLEKHH3, PLEKHM1, PLEKHN1, PLIN3, PLK1, PLK3, PLK4, PLPP2, PLS1, PLXNA2, PLXNB2, PMAIP1, PMM1, PMM2, PMVK, PNLIPRP3, PNP, POC1A, POLE2, POLQ, POLR1D, POLR2A, POLR3B, POU2AF3, PPARD, PPARGC1B, PPCDC, PPDPF, PPIA, PPIC, PPL, PPM1N, PPP1CA, PPP1R13L, PPP1R14B, PPP1R3C, PPP1R3D, PPP2R2A, PPP2R5A, PPP4C, PPP4R1, PRC1, PRDM1, PRDX1, PRDX5, PRELID1, PRELID3B, PRH2, PRKCH, PROM2, PROSER2, PRR11, PRR4, PRRG2, PRRG4, PRSS16, PRSS22, PRSS27, PRSS8, PSCA, PSD4, PSMG3, PTBP1, PTBP3, PTGES, PTGFRN, PTGR1, PTGS1, PTHLH, PTK6, PTK7, PTPN13, PTPN3, PTPRF, PTTG1, PUM3, PUSL1, PWWP2B, PYCARD, PYGL, PYM1, QARS1, QSOX1, RAB10, RAB11A, RAB11FIP1, RAB14, RAB22A, RAB25, RAB27B, RAB38, RAB3D, RAB5IF, RABGGTA, RAC1, RACGAP1, RAD51, RAD51AP1, RAD54L, RAET1E, RAET1G, RAET1L, RALA, RALB, RALBP1, RALGPS2, RAMAC, RANBP9, RAP2B, RAPGEFL1, RARG, RASAL1, RASAL2, RASEF, RASGRP1, RASSF7, RASSF9, RB1, RBBP8, RBBP8NL, RBM20, RBM47, RCAN3, RCC1, RCC2, RCE1, RCOR1, RDH12, RDH13, RECQL4, RECQL5, REEP4, RELCH, RFFL, RFWD3, RGS10, RGS12, RHBDF2, RHBDL2, RHCG, RHNO1, RHOD, RHOV, RIN1, RIOK3, RIPK3, RIPK4, RIPPLY3, RIT1, RLIG1, RMI2, RMND5A, RMND5B, RNASE7, RNASEH2A, RNASEK, RND3, RNF126, RNF141, RNF145, RNF149, RNF169, RNF183, RNF19B, RNF222, RNF223, RNF224, RNF225, RNF39, RNF43, RNPEP, RP1L1, RPIA, RPL18, RPL22L1, RPL28, RPL7A, RPLP0, RPP40, RPS18, RPS19, RPS2, RPS28, RPS3, RPS6KA4, RPS6KB2, RPSA, RREB1, RRM1, RRM2, RRP1, RSPH3, RTKN2, RUMY4, S100A10, S100A11, S100A14, S100A16, S100A2, S100A3, S100A7, S100A7A, S100A8, S100A9, S100P, S1PR5, SACK1A, SACK1B, SACK1C, SACK1D, SACK1E, SACK1F, SACK1G, SACK1H, SAMD10, SAMD5, SAMD9, SAPCD2, SASH1, SBNO2, SBSN, SC5D, SCAMP2, SCEL, SCGB1D1, SCGB3A1, SCIN, SCNN1A, SCNN1B, SCNN1G, SCRIB, SDC1, SDCBP2, SDR16C5, SDR42E1, SDR9C7, SEC14L2, SEC24C, SELENOI, SEMA3F, SEMA4A, SEMA4B, SEPTIN10, SERBP1, SERINC2, SERINC5, SERPINB1, SERPINB10, SERPINB13, SERPINB2, SERPINB3, SERPINB4, SERPINB5, SERPINB8, SERTAD2, SERTAD4, SESN2, SF3B3, SF3B6, SFN, SFTA2, SGO1, SGPL1, SGPP2, SH2D3A, SH2D4A, SH3BGRL2, SH3BGRL3, SH3BP1, SH3GL1, SH3RF2, SH3TC1, SH3YL1, SHB, SHCBP1, SHISA5, SHMT1, SHMT2, SHROOM3, SIAH2, SIGLEC6, SIM2, SINHCAF, SIPA1L2, SIRT7, SKA1, SKA3, SKP2, SLC10A6, SLC12A6, SLC13A4, SLC16A13, SLC16A6, SLC16A7, SLC1A5, SLC22A13, SLC22A23, SLC25A10, SLC25A21, SLC25A39, SLC27A4, SLC28A3, SLC2A1, SLC2A9, SLC34A3, SLC35C1, SLC35D4, SLC35F2, SLC35F6, SLC37A1, SLC37A2, SLC39A11, SLC39A2, SLC44A3, SLC44A5, SLC4A11, SLC52A1, SLC52A3, SLC61A1, SLC67A2, SLC6A11, SLC6A9, SLC71A2, SLC7A1, SLC7A4, SLC7A5, SLC9A9, SLITRK6, SLK, SLPI, SLURP1, SMAD3, SMAGP, SMAP1, SMARCA4, SMC4, SMC6, SMCO2, SMIM15, SMIM5, SMPD2, SNRPB, SNRPF, SNX16, SNX24, SNX31, SNX33, SOCS6, SOWAHB, SOWAHC, SOX15, SOX2, SOX21, SOX7, SP1, SP6, SPAG1, SPAG11A, SPAG11B, SPAG17, SPC24, SPC25, SPHK1, SPINK5, SPINK6, SPINK7, SPINK8, SPINT1, SPINT2, SPNS2, SPPL3, SPRR1A, SPRR1B, SPRR2A, SPRR2B, SPRR2D, SPRR2E, SPRR2F, SPRR3, SPTBN2, SPTLC1, SPTLC2, SQLE, SQOR, SRC, SRD5A1, SRD5A3, SREBF2, SREK1IP1, SRPK1, SRPRB, SRSF9, SRXN1, SSH3, ST14, ST3GAL4, ST6GALNAC1, STAP2, STARD5, STIL, STIM1, STK24, STK35, STK38, STK39, STMP1, STN1, STON2, STRA6, STRBP, STRN, STX19, STX6, STXBP2, STYK1, SULF2, SULT2B1, SUMF1, SUSD4, SYK, SYPL1, SYT8, SYTL1, TACC3, TACSTD2, TAGLN2, TALDO1, TAP2, TAS1R3, TAX1BP3, TBC1D10A, TBC1D2, TBC1D22B, TBX6, TC2N, TCAF2, TCF19, TCF20, TCHP, TCN1, TCP11L2, TDG, TEAD3, TEC, TECR, TEDC2, TEN1, TENT5B, TET2, TET3, TFAP2A, TFAP2B, TFAP2C, TFCP2L1, TFDP1, TGFA, TGM1, TGM3, TGM5, TGM7, THEM6, THOC3, THSD4, TIAM1, TICAM1, TICRR, TIFA, TIFAB, TIMELESS, TIMM8B, TINCR, TJP1, TJP3, TK1, TKT, TLCD1, TLCD2, TLCD3A, TLE3, TLR3, TLR5, TM4SF1, TM4SF19, TM7SF3, TMBIM1, TMC1, TMED3, TMEM102, TMEM117, TMEM134, TMEM141, TMEM154, TMEM184A, TMEM217, TMEM238, TMEM250, TMEM254, TMEM40, TMEM41A, TMEM45B, TMEM51, TMEM54, TMEM69, TMEM79, TMOD3, TMPO, TMPRSS11A, TMPRSS11B, TMPRSS11D, TMPRSS11E, TMPRSS11F, TMPRSS13, TMPRSS2, TMPRSS4, TMTC2, TMTC3, TNFAIP2, TNFRSF10A, TNFRSF18, TNFRSF21, TNFSF10, TNFSF15, TNFSF18, TNFSF9, TNIP3, TNK1, TNS4, TOLLIP, TOM1, TOM1L1, TOMM40, TONSL, TOP2A, TOP6BL, TP53, TP53AIP1, TP53I3, TP63, TP73, TPBG, TPD52L1, TPRG1, TPSAB1, TPSD1, TPX2, TRABD, TRADD, TRAF3IP2, TRAF4, TRAF7, TRAIP, TREH, TRERF1, TRIB3, TRIM14, TRIM16, TRIM26, TRIM29, TRIM59, TRIM6, TRIM7, TRIOBP, TRIP10, TRIP13, TRNP1, TROAP, TRPS1, TRPV4, TSKU, TSLP, TSPAN14, TSPO, TST, TSTD1, TTC22, TTC39A, TTC9, TTF2, TTK, TTLL12, TUBA1C, TUBB4B, TUBB6, TUBD1, TUFT1, TUT7, TVP23B, TWF1, TXN, TXNDC17, TYMP, TYMS, TYSND1, UBA6, UBAC2, UBALD2, UBAP1, UBD, UBE2C, UBE2G1, UBE2T, UBN1, UCHL3, UCK2, UCN2, UGCG, UGDH, ULBP2, ULBP3, ULK3, UMPS, UNC13D, UNC5B, UNC93A, UPK1A, UPK1B, UPK2, UPK3B, UPK3BL1, UPP1, USH1G, USP43, USP6NL, VAMP8, VANGL1, VANGL2, VAV3, VDAC2, VDR, VPS25, VPS37B, VPS4B, VPS9D1, VRK2, VSIG10L, VSIG8, WASF2, WDFY2, WDHD1, WDR26, WDR4, WDR76, WDR77, WDR91, WFDC12, WNK4, WNT10A, WNT3A, WNT4, WNT5A, WNT5B, WNT7B, XDH, XKR6, XRCC2, XXYLT1, YOD1, YRDC, YWHAZ, ZBED2, ZBED4, ZBTB42, ZBTB5, ZBTB7A, ZBTB7B, ZBTB7C, ZC3H12A, ZDHHC12, ZDHHC13, ZDHHC20, ZDHHC21, ZDHHC5, ZFYVE19, ZHX1, ZMYND19, ZNF101, ZNF121, ZNF212, ZNF296, ZNF367, ZNF385A, ZNF395, ZNF426, ZNF431, ZNF436, ZNF440, ZNF462, ZNF492, ZNF503, ZNF556, ZNF561, ZNF562, ZNF57, ZNF675, ZNF681, ZNF695, ZNF710, ZNF714, ZNF724, ZNF726, ZNF750, ZNF770, ZNF823, ZNF860, ZNF92, ZNRF1, ZNRF2, ZSWIM4, ZWILCH, ZWINT, ZYG11A
Column: 41467_2020_20087_MOESM11_ESM.xlsx-Supplementary_Data_8B-FinucaneSEG_Esophagus_Mucosa
Caption: S-LDSC. We determined that the non-coding annotations retained the bulk of the overall signals (**8**)  Supplementary Dataset 8

Genes (1874): AAAS, AADACL4, AADAT, AAMP, AARS2, ABCC10, ABCC4, ABHD11, ABHD16A, ACAA1, ACAD10, ACAD11, ACAD8, ACADL, ACBD4, ACCS, ACIN1, ACOX3, ACOXL, ACP2, ACP3, ACP6, ACSF3, ACSL3, ACSM1, ADAM33, ADAT3, ADCK5, ADGRA2, ADHFE1, ADI1, ADPGK, ADPRM, ADRA1D, AEN, AFF3, AFMID, AGAP5, AGAP6, AGAP9, AGTRAP, AHCY, AKAP8, AKAP8L, AKT1, ALDH1A2, ALDH1A3, ALG12, ALG2, ALKBH3, ALOX15B, AMD1, AMIGO3, AMT, ANAPC2, ANAPC4, ANAPC7, ANKH, ANKHD1, ANKK1, ANKRA2, ANKRD10, ANKRD13D, ANKRD49, ANKRD65, ANKS3, ANKZF1, ANO4, ANO7, AOPEP, AP1B1, AP1G2, AP1M2, AP4M1, APBA3, APOBEC3F, APOL1, APOL4, APRT, APTX, ARAP3, ARFGAP1, ARFGAP3, ARFIP1, ARFIP2, ARFRP1, ARG2, ARHGAP8, ARHGEF16, ARHGEF37, ARHGEF38, ARHGEF5, ARL16, ARL17A, ARL17B, ARL6IP4, ARMC7, ARRDC1, ARSA, ARSK, ARTN, ASAP3, ASCC2, ASCL2, ASPSCR1, ASTN2, ATAD3B, ATAD3C, ATAT1, ATF6B, ATG4B, ATP13A1, ATP2C1, ATP2C2, ATP6V1G1, ATXN2, AUH, AUP1, AXIN2, AZGP1, B3GNT9, B4GALT3, B4GALT7, BACE2, BAIAP2, BAIAP2L1, BBS4, BCAM, BCDIN3D, BCL2L12, BCL7C, BCL9, BCS1L, BEND4, BET1L, BGLAP, BICDL2, BICRA, BIK, BLOC1S4, BLOC1S6, BMP1, BMP4, BMP5, BMPR1B, BOC, BRAT1, BRMS1, C10orf143, C11orf52, C12orf57, C14orf93, C17orf67, C19orf18, C19orf44, C1QTNF6, C1orf159, C20orf96, C2orf68, C5orf34, C5orf63, C8orf82, C9orf152, CAB39L, CABP4, CACNA1D, CACTIN, CANT1, CAPN10, CAPS, CARS2, CASZ1, CBFA2T2, CBY1, CCDC102A, CCDC122, CCDC125, CCDC137, CCDC14, CCDC142, CCDC149, CCDC159, CCDC174, CCDC178, CCDC183, CCDC186, CCDC24, CCDC40, CCDC57, CCDC60, CCDC71, CCDC86, CCDC88C, CCDC9, CCDC97, CCNC, CCNG2, CCNL2, CCS, CD276, CD2BP2, CD46, CDAN1, CDC14A, CDC16, CDC37, CDC42EP5, CDH26, CDH3, CDK10, CDK11A, CDK19, CDK3, CDK5RAP3, CDPF1, CDRT4, CDYL2, CEACAM19, CENATAC, CENPN, CENPX, CEP89, CEP95, CERS4, CFAP410, CFAP44, CFAP69, CGB7, CGB8, CGNL1, CHCHD1, CHD3, CHD6, CHKB, CHMP1A, CHRM1, CHRNA2, CHST9, CHTF8, CIAO2A, CIAO3, CIB1, CIMAP1B, CIRBP, CLASRP, CLEC19A, CLEC3A, CLEC4F, CLHC1, CLK2, CLK3, CLMB, CLUL1, CMTR2, CNDP2, CNKSR1, CNOT3, CNOT9, CNPY2, CNPY3, COASY, COG3, COG5, COG7, COL16A1, COL7A1, COL9A1, COMMD10, COMMD7, COPG1, COPS7B, COPZ1, COQ4, COQ7, COQ8B, CORO1B, CORO2A, CPA6, CPAMD8, CPLX3, CPNE1, CPNE4, CPSF1, CPSF7, CRACR2A, CRACR2B, CREB3, CREB3L1, CREB3L4, CRISPLD2, CROT, CRYBB3, CSAD, CSGALNACT1, CSKMT, CSNK1D, CSNK1E, CST1, CST2, CST4, CTBP2, CTBS, CTDSP1, CTF1, CTTN, CTU1, CUEDC1, CUL7, CUL9, CUX2, CWH43, CXADR, CXXC1, CYB561, CYB561D2, CYP1B1, CYP2R1, CYP39A1, CYP3A5, D2HGDH, DACT2, DAP, DCAF16, DCAKD, DCLRE1C, DCP1B, DCST2, DCXR, DDI2, DDTL, DDX11, DDX17, DDX23, DDX39B, DDX49, DDX55, DDX56, DEF6, DEFB126, DEFB132, DENR, DERL2, DGUOK, DHDH, DHRS13, DHRS3, DHRS7, DHX16, DHX58, DIDO1, DIS3L2, DLG5, DLK2, DLL1, DMAP1, DMXL1, DNAH5, DNAJB12, DNAJC1, DNAJC17, DNAJC3, DNASE1, DNPEP, DOP1B, DPAGT1, DPH1, DPH7, DPM2, DPM3, DPP4, DPP7, DPYSL3, DRG2, DTX2, DUS1L, DUS3L, DUSP16, DUT, DVL2, DXO, DYNLT1, E2F4, E4F1, EAF2, EBF4, ECHDC2, EDARADD, EDC3, EDC4, EDF1, EDNRA, EDRF1, EEF1AKMT3, EEF1D, EFCAB12, EFNA1, EFS, EHF, EHMT1, EIF2B4, EIF2B5, EIF4EBP3, ELAPOR1, ELF2, ELF3, ELK4, ELMO3, ELOVL5, ELP2, ELP6, EMC9, EME2, EMILIN3, EML3, ENDOV, ENGASE, ENKD1, ENOSF1, ENPP3, ENTPD4, ENTPD5, ENTPD6, ENTPD7, EOGT, EPC1, EPHA3, EPHB4, EPHX2, EPN3, ERBB2, ERCC1, ERCC6L2, ERGIC1, ERMAP, ERP29, ERVV-1, ESRP2, EVA1C, EVX1, EVX2, EWSR1, EXD3, EXOC7, EXOSC1, EXOSC2, EYA1, EYA2, EYA4, FAAH, FAAP100, FAAP20, FAAP24, FAM110A, FAM111A, FAM114A1, FAM120AOS, FAM120B, FAM135A, FAM151B, FAM153A, FAM167B, FAM174B, FAM174C, FAM185A, FAM193B, FAM219B, FAM3B, FAM43A, FAM86B1, FARP1, FASTK, FBN3, FBRSL1, FBXL12, FBXL8, FBXO17, FBXW9, FCHSD1, FCSK, FEV, FHIP2B, FKRP, FLAD1, FLNB, FLRT3, FLT3LG, FLYWCH2, FOLH1, FOXA1, FOXF1, FOXP4, FSAF1, FTSJ3, FURIN, FXYD3, FYB2, FYRD1, FZD9, GAA, GABRG3, GAK, GALNS, GALNT7, GALR1, GALT, GATA2, GATA5, GATAD1, GBF1, GCAT, GCC2, GCFC2, GCLC, GCNT2, GCSAML, GDF15, GDF7, GDPGP1, GFUS, GGA2, GGPS1, GGT1, GHDC, GIPR, GK5, GLB1L2, GLB1L3, GLI2, GLI4, GLIS1, GLMP, GLO1, GMNN, GMPPA, GMPPB, GNG4, GNL3, GNPTAB, GNRH2, GOLGA2, GOLGB1, GOLPH3, GORASP1, GPAA1, GPATCH1, GPATCH2, GPN2, GPR108, GPR161, GPS1, GREB1, GRHL2, GRM6, GRTP1, GSDMD, GSR, GSS, GSTM2, GSTO2, GSTT2B, GTF2IRD2, GTF2IRD2B, GTF3C1, GTF3C5, GTF3C6, GTPBP3, GUCY1A1, GULP1, H1-2, H1-4, H2AC6, H2AJ, H2BC12, H2BC15, H2BC18, H2BC21, H2BC4, H2BC5, H3C4, H4C11, H4C8, HDAC1, HDAC10, HDHD5, HDLBP, HECTD2, HEMK1, HERPUD1, HES1, HES4, HEXD, HEXIM1, HGD, HGSNAT, HHAT, HIC1, HLCS, HM13, HMG20B, HMGN1, HMGN2, HMGXB3, HNRNPA1, HNRNPA1L2, HNRNPH1, HOMER2, HOOK2, HOXA10, HOXA11, HOXA13, HOXA6, HOXA9, HOXB13, HOXD10, HOXD11, HOXD12, HOXD13, HOXD9, HPGDS, HPS1, HS1BP3, HS3ST3A1, HSBP1L1, HSCB, HSF4, HUS1B, HYI, HYPK, ID1, IDUA, IFI35, IFNE, IFNLR1, IFRD2, IFT43, IFT57, IFT81, IGF1, IGF1R, IGSF9, IKBKB, IL17RC, IL18BP, ILDR1, ILF3, ILKAP, IMMP2L, INAFM1, ING4, ING5, INO80B, INO80E, INPPL1, INSRR, INTS10, INTS11, INTS12, INTS14, INTS15, INTS3, INTS4, INTS5, INVS, IP6K2, IQCB1, IRF3, IRF6, IRX4, ISL1, ISL2, ISM2, JAG2, JMJD4, JPT2, JTB, KANSL3, KAT2A, KATNIP, KAZALD1, KCNH6, KCNMB3, KCNN4, KDF1, KDM2A, KDM4B, KHDC4, KHNYN, KIAA1217, KIF22, KIF7, KIN, KL, KLHL17, KLHL20, KLHL22, KLHL29, KLK15, KLK2, KLK3, KLK4, KMT2B, KMT5A, KMT5B, KMT5C, KPTN, KRI1, KRT15, KRT18, KRTCAP3, KXD1, L3MBTL2, L3MBTL3, LAMA5, LAMB3, LAMTOR1, LARGE2, LAT, LCAT, LDB1, LDLRAD3, LEMD2, LENEP, LENG8, LGALS8, LIG3, LINS1, LIPT1, LMAN1L, LMAN2L, LMBR1L, LMF1, LMF2, LONP2, LPAR3, LPAR6, LPCAT3, LPIN3, LRATD1, LRRC14, LRRC26, LRRC41, LRRC69, LRRC75B, LRRFIP2, LRRK1, LSG1, LSM8, LSS, LTBP4, LTBR, LTO1, LUC7L, LUC7L2, LXN, LY6L, LYPLA2, LYSET, LZTS2, MACROH2A2, MAEA, MAFK, MALT1, MAML1, MAN2C1, MANBAL, MAP3K4, MARCHF5, MARCOL, MARK2, MASP1, MATN2, MAX, MBD3, MBLAC1, MBOAT1, MCCC2, MCEE, MCM9, MCRS1, MDFI, MDK, ME3, MEAF6, MED15, MED16, MED20, MED22, MEGF6, MEIS1, MEIS2, MEN1, MESP1, METAP1, METAP1D, METTL1, METTL25B, METTL27, METTL3, METTL4, MIA3, MIB2, MICAL1, MIEN1, MIER2, MIGA2, MIMS2, MIPOL1, MKS1, MKX, MLH3, MLPH, MMAB, MMP21, MMP23B, MMP26, MOB3C, MOGS, MON1B, MOV10, MOXD1, MPDU1, MPND, MPPED2, MPZL2, MRPL32, MRPL53, MRPL55, MRPS26, MRRF, MSANTD2, MSH5, MSTO1, MTA1, MTAP, MTERF4, MTFMT, MTG1, MTG2, MTHFD2L, MTHFSD, MTRFR, MUC20, MUC3A, MUC4, MUS81, MUTYH, MXD3, MYBBP1A, MYCBP, MYDGF, MYL5, MYO15B, MZF1, N4BP2, N4BP2L2, NAA60, NAAA, NAALADL2, NADSYN1, NANS, NAPA, NAT1, NAT9, NAXD, NAXE, NCAPD3, NCKAP5L, NCOA5, NCOR2, NDOR1, NDST2, NDST4, NECAB3, NECTIN2, NEDD4L, NEFH, NEIL1, NEK8, NEU1, NFATC4, NFIB, NFKBIL1, NHSL3, NINL, NIPAL2, NISCH, NIT1, NKX3-1, NLRP8, NLRP9, NME3, NME4, NME6, NMRAL1, NMRK1, NOL3, NOL6, NOL8, NOP2, NOP53, NOXA1, NPDC1, NPFF, NPIPB11, NPIPB13, NPIPB15, NPIPB5, NPRL2, NPY, NR2C2AP, NR2F1, NR2F6, NSMCE1, NSMCE4A, NSUN7, NT5C, NT5DC2, NTF4, NTN4, NTN5, NTRK1, NUBP2, NUDT16L1, NUDT9, NUMA1, NUP42, NUP43, NUPR1, NVL, NWD1, NXF1, NXN, OCEL1, ODC1, ODR4, OGFOD2, OGFOD3, OGFR, OGG1, OMA1, OR10H1, OR13A1, OR14C36, OR2A4, OR2A7, OR2G6, OR51D1, OR51E1, OR51E2, OR51F2, OR51S1, OR51T1, OR52I1, OR7C1, ORAI3, ORC5, OSBPL10, OSBPL5, OSBPL7, OSR2, OTULIN, OTULINL, OVOL2, OXER1, OXLD1, P2RX2, P2RY11, P3H2, P4HA3, PABPC1L, PABPC4L, PABPN1, PAK1IP1, PAK4, PAMR1, PARP10, PARP11, PARP16, PARP6, PASK, PATE1, PATE2, PATE3, PATE4, PATZ1, PAWR, PAXBP1, PAXX, PBOV1, PBX2, PBX3, PCED1A, PCGF3, PCID2, PCNX3, PDE11A, PDE9A, PDGFC, PDLIM4, PDLIM7, PDXDC1, PER2, PEX13, PEX14, PEX2, PEX6, PGAP3, PGBD2, PGLS, PGM3, PHACTR2, PHF1, PHF11, PHF12, PHF21B, PHLDA2, PHLDB3, PHOSPHO2, PHYHD1, PHYKPL, PI15, PI4KB, PIAS3, PICK1, PIDD1, PIEZO1, PIGH, PIGL, PIGN, PIGO, PIGQ, PIH1D1, PILRB, PIM3, PINLYP, PIP5KL1, PLA2G4A, PLA2G6, PLAT, PLD2, PLEKHG4B, PLEKHH3, PLPP1, PLPP2, PLPP5, PLPP6, PLXNB1, PLXNB2, PM20D2, PMEPA1, PMF1, PNKD, PNKP, PNN, PNPLA7, POFUT2, POLD4, POLDIP3, POLI, POLL, POLM, POLR1C, POLR2H, POLR3E, POMGNT1, POP5, POTEE, POTEG, POTEH, POTEI, POTEJ, POTEM, POU2AF3, POU5F1, POU5F1B, PPARD, PPCDC, PPCS, PPDPF, PPIL2, PPOX, PPP1R10, PPP1R13B, PPP6R3, PRAC1, PRDM5, PRDM8, PREB, PRIM2, PRKD1, PRKD2, PRKRIP1, PROM2, PROSER2, PROX2, PRPF3, PRPF31, PRPF39, PRPF4, PRR14, PRR3, PRR5, PRRC2A, PRRG2, PRSS22, PSD4, PSEN2, PSMG4, PTCD1, PTGER2, PTK7, PTOV1, PTPA, PTPN18, PTPRF, PTPRU, PUSL1, PXYLP1, PYCR1, PYCR2, PYCR3, PYGB, PYGO2, PYM1, PYROXD2, QARS1, QPCTL, QRFP, QTRT1, RAB13, RAB1B, RAB27A, RAB27B, RAB2B, RAB34, RAB3B, RAB43, RABEP2, RABGEF1, RAD18, RAD9A, RAI1, RANBP3, RANGRF, RARB, RARRES1, RASEF, RASSF7, RAVER1, RBAK, RBBP8NL, RBCK1, RBM12B, RBM14, RBM19, RBM23, RBM39, RBM4, RBM42, RBM45, RBM47, RBM4B, RBM5, RBM6, RCAN3, RCBTB2, RCE1, RCOR3, RDH10, RDH11, RECQL4, RELA, RER1, RERE, RETREG3, REXO2, RFNG, RFPL1, RFPL2, RFXANK, RGL2, RGS12, RHBDD3, RHBDF1, RHNO1, RHOT2, RHPN2, RIC3, RING1, RIPPLY3, RLN1, RLN2, RNASEH2C, RNASEL, RNF121, RNF144B, RNF185, RNF207, RNF25, RNF31, RNF43, RNPEP, ROR2, RPAIN, RPL10A, RPL13, RPL13A, RPL18, RPL28, RPL3, RPL36, RPL41, RPRM, RPS15, RPS19BP1, RPS20, RPS24, RPS27, RPS5, RPS6, RPS6KB2, RPS9, RRP36, RRP7A, RRP8, RSPH3, RSRP1, RTL10, RUFY4, RUNDC1, RUNX2, RUSF1, RWDD2A, RWDD3, RXRB, SACK1F, SAFB2, SALL3, SALL4, SAMD11, SAPCD1, SARM1, SARS2, SAV1, SBNO2, SC5D, SCAMP4, SCAND1, SCARB2, SCMH1, SCNN1G, SCUBE2, SCYL2, SCYL3, SDR39U1, SEC11C, SEC16A, SEC22C, SEC24C, SEC61A1, SEC61B, SELENOH, SELENON, SELENOO, SEMA3C, SEMA3E, SEMA3F, SEMA4B, SEMG1, SEMG2, SENP6, SERF2, SERHL2, SERINC2, SERINC5, SERP1, SERPINB6, SETBP1, SETD4, SETMAR, SF1, SF3A2, SFMBT2, SFXN2, SGSH, SGSM2, SGSM3, SH2B1, SH2D3A, SH3BP4, SH3GLB2, SH3RF1, SHB, SHC2, SHFL, SHISA5, SHLD1, SHLD2, SHLD3, SHROOM1, SIDT2, SIGIRR, SIM2, SIN3B, SINHCAF, SIRAL2, SIRT6, SIX1, SIX4, SIX5, SKIC2, SLC11A2, SLC12A4, SLC14A1, SLC15A2, SLC16A5, SLC16A8, SLC1A5, SLC22A23, SLC22A3, SLC25A16, SLC25A27, SLC25A28, SLC25A35, SLC25A38, SLC26A5, SLC27A1, SLC29A3, SLC2A10, SLC2A12, SLC2A4RG, SLC2A9, SLC30A4, SLC33A2, SLC35A1, SLC35E1, SLC35F2, SLC35H1, SLC37A1, SLC38A10, SLC38A11, SLC39A6, SLC39A7, SLC44A4, SLC45A3, SLC50A1, SLC75A1, SLC7A8, SLITRK6, SLX1A, SMAD3, SMAD4, SMC5, SMCO4, SMG6, SMG9, SMIM15, SMIM31, SMIM7, SMO, SMOC1, SMPD4, SMUG1, SMYD4, SNAPC2, SNRNP70, SNRPA, SOCS2, SORD, SOX13, SOX14, SP5, SP8, SPATA20, SPATC1L, SPDEF, SPICE1, SPIDR, SPINDOC, SPINK13, SPON2, SPOUT1, SPSB3, SPTSSB, SRC, SRCAP, SREK1, SRMS, SRP19, SRPRA, SRRM1, SRRM2, SRRT, SRSF1, SRSF4, SRSF5, SRSF6, SRSF7, SS18L2, SSH3, STAC, STAM2, STAP2, STAT6, STEAP1, STEAP2, STIM2, STK3, STK36, STK39, STRA6, STX16, STX17, STX19, STX5, STXBP4, STYK1, STYXL1, SUDS3, SUFU, SULT1A4, SUMF2, SUMO4, SUOX, SUPT3H, SUPT7L, SWSAP1, SYCE1L, SYMPK, SYNE4, SYNGR2, SYT7, SYTL1, SZT2, TADA3, TAF11, TAF1C, TAF6L, TAPBP, TAPBPL, TATDN2, TBC1D20, TBC1D8, TBCD, TBCEL, TBL1XR1, TBX3, TBX4, TBX6, TC2N, TCAF2, TCIRG1, TCTA, TCTN2, TDG, TDRP, TEAD3, TEFM, TELO2, TEN1, TEPSIN, TESK2, TGFB2, TGFB3, TGIF1, TGIF2, TGM4, THADA, THAP3, THAP6, THAP7, THNSL2, THOC1, THOC6, THOP1, THRAP3, THSD4, THTPA, THUMPD1, THUMPD2, TIA1, TIGD1, TIGD6, TIGD7, TIMCC, TIMM10B, TIRAP, TJAP1, TLE3, TM9SF3, TMC4, TMC5, TMCO4, TMED1, TMED3, TMEFF2, TMEM115, TMEM121B, TMEM134, TMEM138, TMEM141, TMEM14C, TMEM161A, TMEM168, TMEM200B, TMEM205, TMEM214, TMEM218, TMEM220, TMEM222, TMEM223, TMEM234, TMEM248, TMEM254, TMEM256, TMEM259, TMEM26, TMEM268, TMEM51, TMEM63A, TMEM79, TMEM80, TMEM87A, TMEM87B, TMEM8B, TMEM98, TMPRSS2, TMUB1, TMUB2, TNFRSF14, TNFSF10, TNFSF15, TNK1, TNRC18, TOE1, TOM1L1, TOP3B, TP53I11, TP53RK, TP73, TPD52, TPRA1, TRA2A, TRABD, TRADD, TRAF4, TRANK1, TRAPPC6A, TRERF1, TREX1, TRIM26, TRIM27, TRIM28, TRIM38, TRIM45, TRIM49D1, TRIM5, TRIM52, TRIM68, TRIT1, TRMO, TRMT1, TRMT10B, TRMT13, TRMT2A, TRMT61A, TRMU, TRNT1, TRPC4, TRPC4AP, TRPM4, TRPM8, TRPV4, TRPV6, TSEN54, TSHZ3, TSLP, TSPAN1, TSSC4, TSTD1, TTC12, TTC14, TTC17, TTC39A, TTC6, TTI1, TTLL3, TUBD1, TUBGCP2, TUBGCP6, TULP1, TUT1, TUT7, TVP23C, TXLNA, TXNDC11, TXNDC16, TXNRD2, TYSND1, TYW1, TYW5, UAP1L1, UBA5, UBA7, UBALD1, UCN2, UFM1, UMAD1, UNC13B, UNC45A, UNC5D, UNK, UPF1, UPK3A, UPK3BL1, UQCC3, URB1, URM1, USP20, USP21, USP31, USP36, USP40, USP43, UTP6, VANGL2, VEGFA, VIPR2, VMAC, VMP1, VPS16, VPS25, VPS28, VPS37C, VPS39, VPS54, VWA1, VWA2, VWDE, WBP1, WDR24, WDR27, WDR45B, WDR46, WDR55, WDR59, WDR5B, WDR6, WDR73, WDR81, WDR83OS, WFDC1, WFDC2, WHAMM, WNK4, WNT2, WNT2B, WNT3A, WNT5B, WTAP, XAB2, XBP1, XRCC3, YDJC, YIPF1, YIPF3, YJU2, YJU2B, ZBED5, ZBTB1, ZBTB10, ZBTB17, ZBTB26, ZBTB40, ZBTB42, ZBTB48, ZC3H12A, ZCCHC9, ZDHHC1, ZDHHC16, ZDHHC6, ZDHHC7, ZFP62, ZFPL1, ZFTRAF1, ZFYVE19, ZGLP1, ZGPAT, ZHX2, ZKSCAN1, ZKSCAN3, ZKSCAN7, ZMYM1, ZMYM2, ZMYM4, ZNF10, ZNF12, ZNF121, ZNF133, ZNF135, ZNF14, ZNF140, ZNF174, ZNF18, ZNF180, ZNF195, ZNF202, ZNF205, ZNF211, ZNF212, ZNF214, ZNF223, ZNF224, ZNF225, ZNF226, ZNF227, ZNF232, ZNF239, ZNF254, ZNF26, ZNF263, ZNF266, ZNF268, ZNF274, ZNF276, ZNF28, ZNF282, ZNF3, ZNF300, ZNF311, ZNF317, ZNF32, ZNF320, ZNF324B, ZNF334, ZNF335, ZNF33A, ZNF33B, ZNF341, ZNF343, ZNF345, ZNF350, ZNF354A, ZNF354B, ZNF362, ZNF384, ZNF394, ZNF398, ZNF408, ZNF414, ZNF417, ZNF419, ZNF43, ZNF432, ZNF44, ZNF440, ZNF443, ZNF444, ZNF446, ZNF45, ZNF454, ZNF462, ZNF468, ZNF480, ZNF485, ZNF491, ZNF496, ZNF500, ZNF502, ZNF506, ZNF511, ZNF512, ZNF512B, ZNF513, ZNF514, ZNF516, ZNF517, ZNF518B, ZNF525, ZNF528, ZNF532, ZNF544, ZNF550, ZNF552, ZNF558, ZNF559, ZNF561, ZNF562, ZNF563, ZNF564, ZNF572, ZNF576, ZNF577, ZNF580, ZNF586, ZNF587, ZNF587B, ZNF589, ZNF594, ZNF598, ZNF599, ZNF600, ZNF605, ZNF606, ZNF611, ZNF613, ZNF614, ZNF615, ZNF616, ZNF625, ZNF627, ZNF649, ZNF652, ZNF655, ZNF660, ZNF662, ZNF665, ZNF672, ZNF678, ZNF687, ZNF69, ZNF691, ZNF692, ZNF697, ZNF7, ZNF700, ZNF701, ZNF74, ZNF747, ZNF75A, ZNF76, ZNF763, ZNF764, ZNF765, ZNF766, ZNF773, ZNF776, ZNF777, ZNF782, ZNF783, ZNF784, ZNF785, ZNF786, ZNF787, ZNF789, ZNF799, ZNF808, ZNF813, ZNF814, ZNF816, ZNF827, ZNF83, ZNF837, ZNF84, ZNF841, ZNF846, ZNF852, ZNF860, ZNF862, ZNF865, ZNF875, ZNF880, ZNF888, ZNF91, ZSCAN12, ZSCAN16, ZSCAN2, ZSCAN21, ZSCAN23, ZSCAN25, ZSCAN4, ZSCAN9, ZSWIM7, ZSWIM8
Column: 41467_2020_20087_MOESM11_ESM.xlsx-Supplementary_Data_8B-FinucaneSEG_Prostate
Caption: S-LDSC. We determined that the non-coding annotations retained the bulk of the overall signals (**8**)  Supplementary Dataset 8

Paper: PMC7721881 (part 51 of 81)
